Source: Rummagene, which extracts columns of genes from supplementary tables. Genes are given as human symbols even where the study used another organism, and not in the table's order.

Genes (415): AAGAB ACTN1 ACTR10 ADSL AGAP5 AGO3 AGTRAP ALOX12 AMFR ANP32B APIP AREG ARFGAP2 ARHGAP35 ARHGDIB ARHGEF18 ARL6IP5 ARL6IP6 ARMC10 ARSB ATG2B ATP23 ATP5IF1 ATP5MC2 ATP5MC3 ATP5PD ATP6V0B ATXN1L ATXN2 AZU1 B4GALT3 BAG4 BAIAP2 BCKDHB BCL7B BLOC1S1 BLTP2 BOLA2B BRCA1 BTAF1 BTBD7 CALM1 CALM3 CAST CCDC159 CCDC6 CCDC97 CCNL1 CCP110 CCT5 CCT8 CD69 CD83 CDC16 CDC23 CDK2AP1 CEP350 CHD2 CHD4 CHRAC1 CLDND1 CLIC4 CLK1 CNRIP1 CNST COA1 COQ10B COQ8A COX5A CPA3 CREB3 CXCR4 CYP51A1 DARS1 DDX17 DDX3X DFFA DHFR DHPS DLC1 DNAJB9 DOCK11 DPAGT1 DR1 DRG1 DUSP1 DUSP11 DUSP18 DUSP6 EBPL EDF1 EIF4G1 ELOC ERGIC2 ERI3 ESCO2 ETV6 EXOSC8 EXOSC9 FAM13B FAM234B FBL FBXO42 FBXW7 FDFT1 FECH FLOT1 FNBP1 FOXJ3 FRY FXYD5 FYRD1 G3BP1 G3BP2 GATC GBF1 GET3 GGA3 GLB1 GLYR1 GNL1 GNL2 GPSM2 GSTM4 GTF3A GTF3C1 H1-2 H2AC12 H2AC13 H2AC21 H2AZ2 H2BC13 H2BC5 H2BC9 H3C3 H4C3 H4C4 H4C8 HACD3 HAUS4 HDGFL3 HERPUD2 HEXIM1 HIVEP1 HIVEP2 HMBS HOXA7 HSP90B1 HSPA9 IARS1 IGBP1 IGF1R INO80 INO80E INPP5K INTS6L IPO5 ISOC1 ITGB1 ITM2A ITPK1 ITPRID2 IVD JAGN1 KANSL1L KAT2A KAT6A KDM2A KDSR KIF22 KIF5B KLF10 KLHDC3 KMT5B KRTCAP2 KTI12 KXD1 LAMP2 LASP1 LCLAT1 LDB1 LIN37 LMNA LMO4 LSM2 MAN1A1 MAPK6 MARCHF3 MBNL1 MCTP2 MCTS2 MED1 MEST METAP1 METTL17 MFSD1 MIER3 MITF MMACHC MOV10 MPL MRPL11 MRPL14 MRPL17 MRPL18 MRPL3 MRPS9 MSL2 MSN MTCH2 MTMR14 MYB NAA38 NAA50 NAP1L1 NCAPH NCKAP1L NCOA7 NDUFAF3 NDUFB5 NDUFS3 NEDD4 NELFA NELFB NEMF NFKBIE NIBAN2 NISCH NOL9 NPC2 NPM3 NRAS NUMA1 OSBPL2 PAIP2 PAK2 PAN3 PCBP1 PCID2 PCIF1 PCLAF PCYT1A PDE6D PEMT PEX13 PFKP PHF10 PIGS PILRA PIP5K1B PLVAP PLXNC1 POLR2D PPA1 PPA2 PPFIA1 PPP1R8 PPP2CB PPP4R3A PPP5C PRKAB1 PRKCSH PRKRA PRTN3 PSEN1 PSMB1 PSMD6 PSMG1 PTAR1 PTDSS1 PTPN7 PUM1 QRICH1 QSER1 RAB32 RALGAPA2 RAN RAP1B RBBP5 RBM23 RC3H1 REEP5 REPS1 RFX1 RFXANK RILP RNASEK RNF114 RNF115 RNF167 RNF169 RNF5 RNF7 RPL19 RPL23 RPL36 RPL37A RPL6 RPL7L1 RPL9 RPLP2 RPRD1B RPS15 RPS19 RPS20 RPS23 RPS27 RPS3A RPS4X RREB1 RTF2 RUBCN S100A4 SACM1L SAP30BP SARS2 SAT1 SCAF11 SDF4 SDHB SEC24C SF3B2 SF3B6 SLAIN2 SLC11A2 SLC35B1 SLC71A1 SMARCA4 SMG9 SNAPIN SNRPB SNU13 SORD SPARC SPECC1L SPIN4 SPPL3 SS18 SSBP1 SSR4 ST7 STIL STK17B STRN SUMO3 SUZ12 SYCE2 SYNCRIP SYPL1 TAB3 TACC1 TADA3 TAF1 TAF10 TAF2 TAF3 TBC1D1 TBK1 TDG TENT4A TESC THUMPD2 TIMM22 TJP2 TMCO1 TMEM131 TMEM245 TMEM33 TMEM59 TMOD3 TNFAIP1 TNFAIP3 TNPO2 TNRC18 TOM1 TOPBP1 TOR1B TP53 TRPS1 TRUB2 TXNDC12 UBA1 UBA2 UBA3 UBA52 UBALD1 UBE2L3 UCHL3 UGP2 UQCR11 USP11 USP25 USP8 UXT VCPIP1 VDAC3 VPS29 VTA1 WDR5 WDR82 WRNIP1 WWP2 YJU2 YWHAB YY1 ZBED5 ZBTB2 ZBTB21 ZBTB35 ZC3H13 ZNF385A ZNF496 ZNF776 ZNRF2 ZXDC
Column: Table_6.XLSX-Sheet1-Unnamed_1
Caption: patients resembling CECR1 and RPS19 mutations, compared to healthy donors (Supplementary Figure 5 and **Supplementary Table 4**)  Click here for additional data file

Genes (854): AAR2 ABHD16A ABHD2 ABI1 ACLY ACO2 ACSL3 ACTB ACTN4 ACTR3 ADA2 ADAR ADIPOR1 ADNP2 ADPGK AFF1 AIF1 AK1 AK2 AKAP8L AKIRIN1 AKR1B1 ALAS1 ALYREF ANAPC13 ANAPC16 ANKLE2 ANKRD13A ANPEP AP1B1 AP1G1 AP1M1 AP2M1 AP3M1 APH1A APRT ARCN1 AREL1 ARF5 ARHGAP1 ARHGAP17 ARHGAP9 ARID1B ARID2 ARID4B ARIH2 ARL6IP1 ARL8A ARMC8 ARNT ARPC1B ARPC2 ARPC3 ARRB2 ARRDC3 ASAP2 ASF1B ATF4 ATF6 ATG3 ATP11B ATP1A1 ATP2B4 ATP5F1A ATP5F1B ATP5F1C ATP5MG ATP5PB ATP5PO ATP6AP2 ATP6V0C ATP6V1B2 ATPAF1 ATRAID ATXN10 AURKAIP1 AZU1 B4GALT1 B4GALT5 BAD BAG6 BAK1 BANF1 BAZ1A BAZ2A BCKDHA BCKDK BCL2L1 BIN2 BMPR2 BNIP2 BRAF BRAP BRI3BP BRK1 BSG BST1 BTBD10 BUB3 BZW2 C1QBP C2CD2L CACYBP CALR CAMK2G CAMTA2 CANX CAPG CAPN1 CAPNS1 CAPRIN1 CAPZA1 CASP3 CAT CCDC88A CCNB2 CCNC CCND2 CCNH CCNI CCNT1 CCT3 CD47 CD63 CD81 CD99 CDC37 CDC42SE2 CDK13 CDK4 CDK6 CDK9 CENPC CERS2 CHAMP1 CHCHD2 CHCHD3 CHMP4A CHMP4B CHP1 CHST11 CIC CIITA CIZ1 CLINT1 CLK2 CLK3 CLNS1A CLTC CMTM6 CNOT2 COLGALT1 COMMD1 COMMD4 COPA COPE COPS2 COPS3 COPZ1 CORO1A CORO1C CPD CPNE2 CPSF6 CRIPT CRLF3 CS CSF3R CSNK1E CST3 CST7 CTDNEP1 CTDSP1 CTNNB1 CTSA CTSC CTSD CTSG CTSW CTSZ CUTA CUX1 CXXC5 CYBA CYLD DAPK1 DAZAP2 DCAF12 DCPS DCXR DDA1 DDB1 DDOST DDX24 DDX39A DDX39B DDX41 DENND1A DENND4A DERL1 DGUOK DHX15 DHX9 DIAPH1 DLAT DLG4 DMAC2 DNAJA2 DNM2 DOCK2 DPF2 DRAP1 DROSHA EAPP EBNA1BP2 ECD EDEM1 EEF1A1 EEF1D EEF1G EFHD2 EHMT2 EIF1B EIF2AK2 EIF2S3 EIF3A EIF3B EIF3C EIF3D EIF3E EIF3F EIF3H EIF3L EIF3M EIF4A1 EIF4EBP1 EIF4H EIF5 EIF5A ELF4 ELP5 EMC3 EMC7 ENO1 EPC2 EPHB6 EPHX1 ERGIC3 ERLEC1 ERP29 ESD EWSR1 EXOC7 EXOSC1 EZR FAH FAM117A FAM120A FAM222B FAM53C FARSA FBXW11 FCGR2A FEM1B FGR FHL3 FIBP FKBP1A FLI1 FLNA FLOT2 FMNL1 FOXO1 FOXO3 FOXP1 FSCN1 FXN FYRD1 G6PC3 GABARAP GAPVD1 GATA1 GATA2 GATAD2B GDI2 GFM1 GGH GHITM GIT1 GLUL GM2A GMPS GNA13 GNAI2 GNAQ GNB1 GOLGB1 GOT2 GPI GPS1 GPS2 GPX1 GRB2 GRK6 GRN GSE1 GSTP1 GTF3C3 GTPBP1 GYPC H1-10 H3-3A H3-3B HADHA HADHB HAT1 HBP1 HDAC2 HDLBP HIPK2 HIPK3 HLA-DMA HLA-DPA1 HLA-DRA HLA-DRB1 HMGB2 HNRNPR HNRNPU HP1BP3 HPCAL1 HPS1 HSD17B11 HSD17B12 HSD17B4 HSP90AA1 HSP90AB1 HSPA5 HSPB1 HSPD1 HTRA2 ICAM2 IDH2 IDH3G IDS IER5 IFI30 IFITM1 IFITM2 IFITM3 IFNAR2 IGF2BP2 IKZF5 IL17RA IL2RG ILF2 ILF3 ILK INPP5D INSIG1 IQGAP2 IRF9 ISCU IST1 ITGA5 ITGB2 ITM2B JAK1 JOSD1 JTB JUNB JUND KAT5 KAT7 KCNAB2 KCNN4 KCTD10 KDELR1 KDM5C KHDRBS1 KHSRP KIAA2013 KLF13 KLF6 KMT2E KPNA1 KPNA4 LAMTOR1 LAMTOR5 LANCL2 LAP3 LCP1 LDHA LDHB LDLR LENG8 LIG1 LILRB4 LIMD2 LIMK1 LMNB2 LPCAT3 LRCH4 LRPAP1 LRRC57 LRRC59 LRRFIP1 LSM12 LSM3 LSP1 LTBR LY6E MACROH2A1 MAFB MAP1LC3B2 MAP2K3 MAP7D1 MARCHF6 MASTL MAT2A MAZ MBD1 MBD2 MBD4 MBD6 MBOAT7 MCL1 MCM5 MCRS1 MDH2 MDK MED6 MEF2A MEPCE METTL9 MGRN1 MMS19 MOB3A MOGS MORF4L2 MPC1 MPO MPRIP MPV17 MRPL24 MRPL38 MRPL48 MRPL53 MRPS2 MSI2 MSRB2 MTA1 MTDH MTG1 MTHFD1 MTMR2 MTPN MTX1 MYBBP1A MYBL2 MYD88 MYH9 MYL12B NAA15 NAF1 NAGA NAMPT NAP1L4 NARF NASP NCLN NCOA5 NCSTN NDEL1 NDRG1 NDUFB9 NDUFS3 NDUFV2 NET1 NFIC NFKB2 NFKBIB NHERF1 NIT2 NME4 NOL11 NOLC1 NOP2 NOP58 NPC2 NPM1 NR1H2 NREP NSD2 NSL1 NSMCE4A NT5C2 NUCB2 NUMB NUP153 NUP214 NUP98 NUS1 OAT ODC1 OGT ORC1 OTUB1 P4HB PA2G4 PABPC3 PAFAH1B2 PBX2 PCBD1 PCED1A PCMTD2 PCNP PDE7A PDLIM5 PDLIM7 PDPK1 PDPR PDS5A PELP1 PFDN1 PFDN5 PFN1 PGAM1 PGK1 PHB1 PHF12 PHPT1 PI4KB PIK3AP1 PIK3R1 PILRB PKN1 PLAGL1 PLEK PLEKHM1 PML PNISR PNPLA2 POFUT2 POFUT4 POLD2 POLR1E POLR2G POLR2H POLRMT PPCS PPDPF PPIB PPIF PPP1CA PPP1R10 PPP1R14B PPP2R2A PPP2R3C PPP4C PPRC1 PRDM10 PRDX3 PRDX5 PREX1 PRMT1 PRMT5 PRMT9 PRPF19 PRPF38B PRPS1 PRRC2A PRTN3 PSAP PSMA1 PSMB1 PSMB2 PSMB3 PSMB4 PSMB7 PSMC1 PSMC2 PSMC5 PSMD11 PSMD12 PSMD13 PSMD2 PSMD4 PSMD7 PSME1 PSME2 PSME4 PSMF1 PSTPIP2 PTBP1 PTCD3 PTK2B PTPN1 PTPN6 PTPRE PUM2 PXK PYGL QSOX1 RAB22A RAB32 RAB35 RAB4B RAB5B RAB5C RABL6 RAC2 RAD23A RAF1 RALGDS RALY RAP1A RARA RBBP4 RBCK1 RBM22 RBM4 RBM8A REST REXO1 RFC2 RGCC RHEB RHOB RHOH RIPK2 RNASE2 RNF10 RNF130 RNF187 RNF216 RNF4 RNF41 RNPEP RPA1 RPL13A RPL24 RPL3 RPL36A RPL7 RPL7A RPL8 RPN1 RPN2 RPRD2 RPS18 RPS25 RPS27A RPS5 RPS8 RSBN1 RTF1 RWDD1 SAMD4B SARAF SATB1 SCARB1 SCYL2 SEC61A1 SECISBP2 SELENOO SELENOT SEPHS2 SEPTIN11 SEPTIN6 SEPTIN9 SERPINB1 SERPINB2 SF3A1 SFT2D2 SH2B1 SH3BGRL3 SH3BP1 SH3GL1 SHB SHC1 SHKBP1 SHMT2 SIGMAR1 SIK3 SIN3A SINHCAF SIRPA SKI SKP2 SLBP SLC16A1 SLC20A1 SLC25A11 SLC25A39 SLC25A40 SLC25A5 SLC25A6 SLC30A1 SLC31A1 SLC39A8 SLC40A1 SLC43A3 SLC7A5 SLIRP SMARCC2 SMC1A SMG5 SMOX SMU1 SNRPA SNRPA1 SNRPC SNRPD3 SNX5 SOX12 SPATA2 SPG21 SPRED2 SREBF2 SRGN SRP72 SRRM2 SRSF1 SRSF6 SRSF9 SSBP2 SSH2 SSNA1 SSR1 SSU72 STAT3 STIP1 STMN3 STOML2 STRADB STRAP STX11 STXBP2 SUB1 SUMF2 SUPT5H SUPT7L SURF4 SYAP1 SYK TALDO1 TBC1D14 TBC1D9B TESPA1 TFB2M TFDP2 THOC6 THRAP3 TIMM23 TIMP2 TIPARP TJAP1 TKT TLE3 TLE5 TLK2 TMED10 TMED2 TMED4 TMEM123 TMEM176B TMEM39A TNFRSF1A TNFRSF1B TNIP1 TNPO3 TNRC18 TOMM22 TOMM34 TOMM40 TOMM6 TOP1 TOP2B TPM3 TPP1 TPP2 TPRG1L TRA2A TRABD TRAF7 TRAM1 TRAPPC1 TRAPPC10 TRIOBP TRMT1 TRRAP TSN TSPAN3 TSPYL1 TTLL12 TUG1 TXN TXNIP TYMS TYROBP U2AF1 U2AF2 UBE2G2 UBE2K UBE2M UBIAD1 UBQLN1 UBR4 UBXN1 UCP2 UFC1 UHRF1 UNK UPK3BL1 UQCRC2 UROS USE1 USP21 USP22 USP36 USP37 VAMP7 VAPA VCP VDAC1 VKORC1 VMP1 VPS13C VPS4A WASF2 WBP2 WDR1 WDR36 WDR55 XBP1 XPOT YBX1 YLPM1 YWHAH YWHAQ ZC3H4 ZC3HAV1 ZCCHC2 ZDHHC3 ZDHHC5 ZFAND2A ZNF142 ZNF276 ZNF282 ZNF384 ZNF395 ZNF638 ZNFX1 ZNRF1
Column: Table_6.XLSX-Sheet1-Unnamed_2
Caption: patients resembling CECR1 and RPS19 mutations, compared to healthy donors (Supplementary Figure 5 and **Supplementary Table 4**)  Click here for additional data file

Genes (433): AAGAB ABHD5 ACTR10 ADCY7 AFF4 AGAP5 AGAP6 AGO3 AHSP ALOX12 ALOX5AP AMFR ANKRD28 APOBEC3C AREG ARFGAP2 ARHGAP35 ARID1A ARL6IP5 ARL6IP6 ARSB ATG2B ATP1B2 ATP23 ATP5MC3 ATP5MF ATP6V0B ATXN1L ATXN2 AZIN1 B4GALT3 BAIAP2 BCKDHB BLOC1S1 BOLA2B BRCA1 BTAF1 BTBD7 CA1 CALM3 CAND1 CBL CBLL1 CCDC159 CCDC174 CCDC6 CCNL1 CCP110 CD69 CD83 CDC23 CEP350 CHD2 CHD4 CHRAC1 CLIC4 CNRIP1 CNST COA1 COQ10B COX5A CSRNP1 CUL3 CXCR4 DARS1 DCAF5 DCLRE1B DDT DDX3X DHFR DLC1 DNAJA4 DNAJB1 DNAJB9 DOCK11 DPAGT1 DR1 DRG1 DUSP1 DUSP10 DUSP11 DUSP18 DUSP2 DUSP6 DYNLL1 DYRK1A EBPL EDF1 EGR1 EIF4G1 ELK3 ELL2 ELOC EMP3 EPB42 ERI3 ERMAP ESCO2 EXOSC10 EXOSC9 FAM234B FBXO42 FBXW7 FECH FKBP5 FLOT1 FOS FOSB FRY FTH1 G3BP1 GADD45B GATC GBF1 GET3 GGA3 GLRX GPSM2 GTF2A1 GTF3C1 H1-2 H1-5 H2AC12 H2AC13 H2AC14 H2AC17 H2AC20 H2AC21 H2AC6 H2AZ2 H2BC12 H2BC13 H2BC14 H2BC15 H2BC21 H2BC5 H2BC9 H3C1 H3C12 H3C2 H3C3 H4C2 H4C3 H4C4 H4C5 H4C8 HACD3 HBB HDGFL3 HERPUD1 HERPUD2 HEXIM1 HIVEP1 HIVEP2 HK2 HLA-B HMBS HMOX1 HNRNPC HSPA9 HYCC2 IARS1 IFFO2 IGBP1 IGF1R INO80 INPP5K INTS6L IPO4 IPO5 ITGB1 ITM2A ITPRID2 JMJD1C KANSL1L KAT6A KDM2A KDM4C KDSR KIF22 KLF10 KLF4 KLHDC3 KMT5B KPNA6 KRTCAP2 KTI12 KXD1 LAMP2 LCLAT1 LDB1 LIN37 LMNA LMO4 LYZ MAN1A1 MAPK6 MARCHF3 MBNL1 MBNL2 MCTP2 MCTS2 MED1 METAP1 MITF MMACHC MOV10 MRPL11 MRPL14 MRPL17 MRPL18 MRPL43 MRPS15 MSN MTA2 MTCH2 MTMR14 MXI1 MYB NAA38 NAA50 NBPF10 NCAPH NCOA3 NCOA6 NCOA7 NCS1 NDC1 NEDD4 NELFA NELFB NEMF NFKBIA NFYC NIBAN2 NOL9 NOP53 NPM3 NR4A2 NRAS NUMA1 NXF1 OSBPL2 PAK2 PCBP1 PCID2 PCIF1 PCLAF PDZD11 PEMT PEX13 PFKP PHB2 PIAS1 PIGS PILRA PIP5K1B PLK2 PLVAP POLR1C POLR2A POLR2D POLR2E POM121C PPA2 PPFIA1 PPP1R8 PPP2CB PPP4R3A PPP5C PRDX2 PRKAB1 PRKCSH PRKRA PSEN1 PSMA6 PSMD6 PSMG1 PTGS2 PUM1 QRICH1 QSER1 RAB11FIP1 RAB7A RABGEF1 RABIF RACGAP1 RAD21 RALGAPA2 RAPGEF2 RBBP5 RC3H1 RCL1 RELB RGS2 RHOC RILP RIT1 RNASEH2A RNASEK RNF114 RNF34 RNF40 RNF5 RNF7 RPL19 RPL30 RPL36 RPL4 RPL6 RPL7L1 RPL9 RPLP0 RPLP1 RPLP2 RPRD1B RPS10 RPS15 RPS15A RPS20 RPS21 RPS26 RPS27 RPS28 RPS4X RREB1 RUBCN RUVBL1 S100A4 S100A9 SACM1L SAP30BP SAT1 SCAF11 SERTAD1 SESN2 SF3B6 SGMS1 SIAH2 SLAIN2 SLC11A2 SLC1A5 SLC35B1 SLC38A2 SLC50A1 SMARCA4 SMG9 SNAPIN SNRPB SORD SPECC1L SPHK1 SPPL3 SRSF3 SS18 SSBP1 ST7 STAM STIL STK17B STON2 STRN SUZ12 SYCE2 SYNCRIP TAB3 TAF10 TAF2 TAF3 TAGAP TAGLN2 TBC1D1 TBK1 TENT4A THUMPD2 TIMP1 TJP2 TMCO1 TMEM131 TMEM131L TMEM141 TMEM14B TMEM245 TMEM33 TMSB10 TNFAIP1 TNFAIP3 TOM1 TOR1B TRIB1 TRPS1 TRUB2 TSC1 TSC22D1 TUBA1B TXNDC12 TXNL1 UBA3 UBALD1 UBAP1 UBE2L3 UBXN7 UQCR11 USF1 USP10 USP8 UTP23 UXT VCPIP1 VEGFA VIM VPS37B WARS1 WDR5 WDR82 WEE1 XPO7 YEATS2 YJU2 YY1 ZBED5 ZBTB2 ZBTB21 ZBTB35 ZBTB7A ZC3H13 ZFP36L1 ZNF207 ZNF496 ZNF776 ZNHIT1 ZNRF2 ZXDC
Column: Table_6.XLSX-Sheet1-Unnamed_3
Caption: patients resembling CECR1 and RPS19 mutations, compared to healthy donors (Supplementary Figure 5 and **Supplementary Table 4**)  Click here for additional data file

Genes (804): AAR2 ABHD2 ABHD4 ABI1 ACO2 ACSL3 ACTB ACTN4 ACTR3 ADAR ADIPOR1 ADM ADNP2 ADPGK ADRM1 AFF1 AHSP AKR1B1 ALAS1 ALYREF AMBRA1 AMMECR1L ANAPC13 ANAPC16 ANKLE2 ANKRD13A ANPEP ANXA1 AP1B1 AP1G1 AP1M1 AP2M1 APOC1 ARCN1 AREL1 ARF1 ARF4 ARF5 ARHGAP1 ARHGAP17 ARID2 ARID4B ARL5B ARL6IP1 ARL8A ARMC8 ARNT ARPC1B ARPC2 ARPC4 ARRB2 ARRDC3 ASF1B ATF4 ATF6 ATG3 ATMIN ATOSA ATP1A1 ATP2B4 ATP5F1A ATP5F1B ATP5F1C ATP5PB ATP5PO ATP6AP2 ATP6V0C ATP6V1B2 ATPAF1 ATXN10 B4GALT5 BAG3 BAG6 BAZ2A BCAS2 BCKDHA BCKDK BCL2L1 BCL2L11 BHLHE40 BIN2 BMPR2 BRAF BRI3BP BRK1 BSG BST1 BUB3 C1QBP C2CD2L CACYBP CAMK2G CAMTA2 CAPN1 CAPNS1 CAPRIN1 CAPZA1 CASP3 CCDC88A CCNB2 CCNC CCND2 CCNJ CCNT1 CCT3 CD63 CD81 CDC20 CDC37 CDC42SE1 CDC42SE2 CDK13 CDK4 CDKN1A CENPC CERS2 CFLAR CFP CHCHD2 CHCHD3 CHMP1B CHMP4A CHMP4B CHP1 CHST11 CLIC1 CLINT1 CLK2 CLK3 CLTC CMTM6 COLGALT1 COMMD1 COPE COPZ1 CORO1C COX6A1 CPSF6 CS CSF3R CSNK1A1 CSNK1E CST3 CTDNEP1 CTDSP1 CTDSP2 CTNNB1 CTSA CTSC CTSD CTSZ CUTA CXCL2 CXCL8 CXXC5 CYBA CYLD CYTIP DAZAP2 DCAF12 DCPS DCTN5 DCXR DDA1 DDB1 DDX24 DDX39A DDX39B DDX41 DEGS1 DENND1A DENND4A DENND5A DERL1 DHX9 DIAPH1 DLST DMAC2 DNAJA2 DNM2 DPF2 DRAP1 DROSHA DUSP7 EAPP EBNA1BP2 ECD EDEM1 EEF1D EEF1G EFHD2 EGR2 EHD1 EHMT2 EIF1B EIF3A EIF3B EIF3C EIF3D EIF3E EIF3F EIF3M EIF4B EIF4EBP1 EIF4H EIF5 EIF5A ELP5 EMC3 EMC7 ENO1 EP300 EPC2 EPHX1 EPOR ERGIC3 ESD EXOC7 EXOSC1 EZR FAH FAM117A FAM120A FAM222B FAM53C FARSA FBXO7 FBXW11 FCGR2A FCN1 FEM1B FGR FHIP2A FIBP FKBP1A FLNA FLOT2 FN3K FOS FOXO1 FOXO3 FOXP1 FSCN1 FXN GABARAP GADD45B GAPDH GAPVD1 GATA1 GATA2 GATAD2B GDI2 GFM1 GGH GHITM GLUL GM2A GMEB1 GNA13 GNAI2 GNAQ GNB1 GOT2 GPI GPS1 GPS2 GPX1 GRB2 GRK6 GRN GSE1 GSTP1 GTF3C3 GTPBP1 GYPC GZMB H1-10 H1-3 H2AX H3-3B H3C11 H4C5 HADHA HADHB HAT1 HBD HBP1 HDLBP HIPK2 HIPK3 HJURP HLA-A HLA-DMA HLA-DPA1 HLA-DRA HLA-DRB1 HLX HMGB2 HMOX1 HNRNPU HP1BP3 HPCAL1 HSD17B12 HSD17B4 HSP90AA1 HSP90AB1 HSPA5 HSPB1 HTRA2 ICAM2 IDH2 IDH3G IDS IER3 IER5 IFI30 IFITM1 IFITM2 IFITM3 IFNAR2 IKZF5 IL17RA IL1B IL1RN IL2RG ILF2 ILK INPP5D INTS9 IRF9 IST1 ITGA5 ITGB2 ITGB7 ITSN2 JAK1 JOSD1 JTB JUNB JUND KANSL1 KAT7 KCNAB2 KCNN4 KCTD10 KDM5C KDM6B KHDRBS1 KHSRP KLF13 KLF6 KMT2E KPNA1 KPNA2 KPNA4 LAMTOR1 LANCL2 LDHB LDLR LENG8 LIG1 LILRB4 LIMD2 LIMK1 LMNB2 LPCAT3 LRCH4 LRRC25 LRRC57 LRRC59 LRRFIP1 LSM12 LSM7 LSP1 LY6E LYN MACROH2A1 MAD2L1BP MAFB MAML1 MAP1LC3B2 MAP2K3 MAP3K2 MAP7D1 MARCHF6 MASTL MAT2A MAZ MBD1 MBD6 MBOAT7 MCL1 MCM7 MCRS1 MDK MED13 MED6 MEF2A MEGF9 MEPCE METTL9 MGRN1 MKNK2 MMS19 MOB3A MORF4L2 MPC1 MPRIP MRPL37 MRPL38 MRPL53 MRPS2 MRTFA MSI2 MSRB2 MTDH MTPN MTX1 MYADM MYBBP1A MYBL2 MYD88 MYH9 MYL12A MYL12B NAF1 NAGA NAMPT NAP1L4 NARF NCS1 NDEL1 NDRG1 NDUFB9 NDUFS8 NDUFV2 NET1 NEU1 NFIC NFKB1 NFKB2 NFKBIB NFKBID NFKBIZ NHERF1 NIPBL NME4 NOL11 NOLC1 NOMO3 NOP2 NOP56 NOP58 NPM1 NREP NSD2 NT5C2 NUMB NUP153 NUP214 NUP98 NUTF2 ODC1 ORC1 OTUB1 P4HB PA2G4 PABPC3 PAFAH1B2 PBX2 PCBD1 PCED1A PCMTD2 PCNP PDE7A PDLIM7 PDPK1 PDPR PDS5A PEDS1 PELI1 PFDN1 PFDN5 PFN1 PGAM1 PGK1 PHB1 PHF12 PHGDH PHLPP1 PHPT1 PI4KB PIK3AP1 PIM2 PLAGL1 PLAUR PLEKHM1 PLGRKT PLIN2 PLK1 PML PNPLA2 POFUT2 POFUT4 POLD2 POLR2G POLR2H POLRMT PPCS PPDPF PPIF PPP1CA PPP1R10 PPP1R14B PPP1R15A PPP1R35 PPP2CA PPP2R2A PPP2R3C PPP2R5E PPP4C PPRC1 PRDM10 PRDX3 PRDX5 PRMT1 PRMT5 PRPF19 PRPF38B PRPS1 PRRC2A PSAP PSMB1 PSMB2 PSMB3 PSMB4 PSMB7 PSMC5 PSMD11 PSMD13 PSMD2 PSMD7 PSME1 PSME2 PSMF1 PSTPIP2 PTBP1 PTCD3 PTPN1 PTPRE PTRHD1 PUM2 PXK QSOX1 RAB14 RAB22A RAB32 RAB35 RAB5C RAC2 RAD23A RAE1 RAF1 RALGDS RALY RAP1A RARA RASGEF1B RBM22 RBM33 RBM4 RBM8A RCOR1 RGCC RHEB RHOA RHOB RHOH RIPK2 RNASE2 RNF130 RNF187 RNF216 RNPEP RPA1 RPL24 RPL3 RPL36A RPL8 RPN2 RPRD2 RPS11 RPS5 RPS8 RSBN1 RTF1 S100A11 SAMD4B SATB1 SCYL2 SEC61A1 SELENOT SEPHS2 SEPTIN11 SEPTIN6 SERPINB1 SERPINB2 SFT2D2 SGTA SH2B1 SH3BGRL3 SH3BP1 SH3GL1 SHB SHC1 SHKBP1 SHMT2 SIGMAR1 SIK3 SIN3A SINHCAF SIRPA SKI SKP2 SLBP SLC12A6 SLC16A1 SLC20A1 SLC25A11 SLC25A39 SLC25A44 SLC25A5 SLC25A6 SLC30A1 SLC30A7 SLC39A8 SLC3A2 SLC40A1 SLC43A3 SLC7A5 SLC9A8 SLIRP SMARCC2 SMC1A SMCHD1 SMG5 SMU1 SNRPA SNRPA1 SNRPC SNRPD3 SNX5 SOX12 SP2 SPATA2 SPRED2 SQSTM1 SRA1 SREBF2 SRP72 SRRM2 SRSF1 SRSF6 SRSF9 SSBP2 SSBP3 SSH2 SSNA1 SSR1 SSRP1 SSU72 STAT3 STIP1 STK24 STMN3 STOML2 STRADB STRAP STX11 STX5 SUMF2 SUPT4H1 SUPT5H SUPT7L SYAP1 SYK SYNGAP1 TAF5L TAGAP TALDO1 TBC1D9B TECR TES TFB2M TFDP2 TGFB1 TGM2 THBS1 THOC6 THRAP3 THUMPD2 TIMM23 TIMMDC1 TIMP2 TIPARP TJAP1 TKT TLE3 TLE5 TMBIM6 TMED10 TMED2 TMED4 TMED5 TMEM106B TMEM123 TMEM176B TMEM39A TNFRSF1A TNFRSF1B TNIP1 TNPO3 TOMM22 TOMM34 TOMM40 TOMM6 TOP1 TP53BP2 TPM3 TPP1 TPP2 TPRG1L TRA2A TRA2B TRABD TRAF7 TRAP1 TRAPPC1 TRAPPC10 TRRAP TSC22D3 TSPYL1 TTLL12 TUBA1C TUBB2A TUBB6 TUG1 TXLNG TXN TXN2 TXNIP TYROBP U2AF1 U2AF2 UBA52 UBAP2 UBE2A UBE2G1 UBE2G2 UBE2K UBE2M UBE2S UBQLN1 UBR4 UBXN1 UCP2 UFC1 UHRF1 UNK UPK3BL1 UQCRC2 UROS USP21 USP22 USP36 VAMP7 VAPA VCP VDAC1 VKORC1 VMP1 VPS4A WASF2 WBP2 WDR55 WRNIP1 XBP1 XPOT YBX1 YLPM1 YWHAH YWHAQ ZC3HAV1 ZCCHC2 ZDHHC3 ZEB2 ZFAND2A ZFP36L1 ZNF142 ZNF276 ZNF282 ZNF395 ZNFX1 ZNRF1
Column: Table_6.XLSX-Sheet1-Unnamed_4
Caption: patients resembling CECR1 and RPS19 mutations, compared to healthy donors (Supplementary Figure 5 and **Supplementary Table 4**)  Click here for additional data file

Genes (410): ACSS1 ACTR10 ADA2 ADCY7 AFF4 AGAP5 AGAP6 AGO3 AGTRAP ALOX12 ANKRD28 ANKRD36 AREG ARFGAP2 ARHGDIB ARHGEF18 ARHGEF7 ARL6IP5 ARL6IP6 ARMC10 ATAD1 ATG2B ATP2B1 ATP5MC3 ATXN1L ATXN2 ATXN3 AZIN1 B4GALT3 BCKDHB BCL7B BLNK BLOC1S1 BLTP2 BOLA2B BRCA1 BTAF1 BTBD7 CA1 CALM1 CAND1 CCDC159 CCDC174 CCDC6 CCNL1 CCP110 CD69 CD83 CDC16 CDC23 CDK2AP2 CEP350 CHD2 CHD4 CHRAC1 CIITA CLC CLIC4 CLK1 CNRIP1 CNST COA1 COQ10B COQ8A COX5A CPA3 CRAT CREB3 CRLF3 CST7 CTSG CUL3 CYP51A1 DARS1 DDX17 DHFR DHPS DLC1 DNAJB9 DOCK11 DPAGT1 DR1 DUSP18 DUSP3 DUSP6 DYNLL1 DYRK1A EBPL EIF4G1 EIF4G3 ELL2 ELOC EPB42 EPG5 ERGIC2 ERI3 ESCO2 EXOSC8 F11R FBL FBRS FBXO42 FBXW7 FDFT1 FECH FKBP5 FLOT1 FNBP1 FRY FXYD5 G3BP1 G3BP2 G6PD GATC GBF1 GET3 GGA3 GLB1 GLYR1 GNL1 GPSM2 GPX7 GSPT1 GSTM4 GTF3C1 H1-2 H2AC12 H2AC13 H2AC21 H2AZ2 H2BC12 H2BC13 H2BC14 H2BC15 H2BC5 H2BC9 H3C1 H3C2 H3C3 H4C2 H4C4 H4C8 HACD3 HAUS4 HDGFL3 HERPUD1 HERPUD2 HEXIM1 HIVEP1 HIVEP2 HNRNPC HOXA7 HSP90B1 HSPA9 HYCC2 IARS1 ID2 IGBP1 IGF1R INO80 INPP5K INTS6L IP6K2 IPO5 ITGB1 ITM2A ITPK1 ITPRID2 JMJD1C KANSL1L KAT6A KDM2A KIAA0232 KIF22 KLF10 KLHDC3 KMT5B KPNA6 KTI12 KXD1 LAMP2 LCLAT1 LIN37 LMO4 LSM2 MAN1A1 MAPK6 MARCHF3 MBNL1 MCTP2 METAP1 MFSD1 MITF MLLT6 MMACHC MPL MRPL11 MRPL14 MRPL17 MRPL43 MRPS15 MRPS9 MSL2 MSN MTA2 MTMR10 MTMR14 MXI1 NAA38 NAP1L1 NBPF10 NCAPH NCKAP1L NCOA3 NCOA6 NCOA7 NEDD4 NELFA NELFB NEMF NFYC NIBAN2 NIPA2 NISCH NOCT NOL9 NPM3 NRAS NRBF2 NSMCE1 NSMCE4A NUMA1 OSBPL2 OSBPL9 PAIP2 PAK2 PCBP1 PCID2 PCIF1 PCLAF PDIA3 PDZD11 PEMT PEX13 PFKP PI4KA PIAS1 PIGS PILRA PILRB PIP4K2A PIP5K1B PLK2 PLXNC1 POLR1H POLR2A POLR2D PPA2 PPFIA1 PPP1R8 PPP2CB PPP4R3A PRKAB1 PRKCSH PRKRA PSEN1 PSMA6 PSMG1 PTAR1 PTDSS1 PUM1 QRICH1 QSER1 RALGAPA2 RAPGEF2 RBBP5 RBM23 RBM25 RC3H1 RCL1 RELB RFX7 RFXANK RGS2 RHOC RILP RLF RNASEH2A RNF114 RNF115 RNF138 RNF167 RNF7 RPL19 RPL23 RPL36 RPL6 RPL7L1 RPL9 RPLP0 RPLP1 RPLP2 RPS20 RPS21 RPS25 RPS26 RPS27 RPS28 RPS4X RREB1 RUVBL1 SACM1L SAT1 SCAF11 SCAF4 SEC24C SEMA4D SERPINB6 SF3B6 SIAH2 SLAIN2 SLC11A2 SLC35B1 SLC50A1 SMARCA4 SMG9 SNAPIN SNRPD2 SORD SPARC SPECC1L SPPL3 SRD5A3 SRSF10 SS18 SSBP1 SSR4 ST13 ST7 STAM STIL STK17B STRN STUB1 SUMO3 SUZ12 SYCE2 SYPL1 TAB3 TADA3 TAF2 TAF3 TAOK3 TBC1D1 TBK1 TCP1 TDG TENT4A TMCO1 TMEM131 TMEM131L TMEM141 TMEM14B TMEM245 TMEM248 TMEM33 TMOD3 TMSB10 TNFAIP1 TNPO2 TOR1B TRAF4 TRAK1 TRPS1 TRUB2 TSC1 TUBA1B UBA2 UBA3 UBALD1 UBE2L3 UPF1 USF1 USP11 USP8 VCPIP1 VPS29 VTA1 WAC WARS1 WASF1 WDR5 WDR82 WWP2 YEATS2 YJU2 YWHAB YY1 ZBED5 ZBTB2 ZBTB21 ZBTB35 ZC3H13 ZNF207 ZNF496 ZNF692 ZNF776 ZNHIT1 ZNRF2 ZXDC
Column: Table_6.XLSX-Sheet1-Unnamed_5
Caption: patients resembling CECR1 and RPS19 mutations, compared to healthy donors (Supplementary Figure 5 and **Supplementary Table 4**)  Click here for additional data file

Paper: PMC8226250 (part 2 of 2)
